Paper: PMC9965218
Gene lists read by software from the paper's tables and supplementary files (Rummagene). Names were converted to human gene symbols, whatever the organism studied; row order is not kept.

Column: life-13-00559.nxml--Gene_Name
Caption: To this end, we selected 35 disease-associated genes with high similarity to Arabidopsis genes (**Table 1**)  Arabidopsis and Populus genes with similarities to human disease genes. This table was modified and updated from Table 3 of previous research [1]AGCMYO5ABCA1S6K2S6K1ERCC5ATMMRP10MSH6PMS2MLH1ASFMSH3ATP6BPEX1CLC-DABC27G6PD6ERCC4ERCC3RAN1GSNECA3PhzCABCC5LIG1NPC1RHS8YUC3GLI1RECQl4ALFG4HPAFH14
Genes (23): ERCC5 MYO5A PMS2 ERCC4 LIG1 PEX1 NPC1 TMBIM4 RPS6KB1 ERCC3 RPS6KB2 GLI1 ATM ABCC5 MSH3 ABCA1 MSH6 ATP4B MLH1 ABCF1 GSN CLCN2 HP
